Paper: PMC8074596
Source: Rummagene, which extracts columns of genes from supplementary tables. Genes are given as human symbols even where the study used another organism, and not in the table's order.

Column: ijms-22-04284.nxml--Primer
Caption: using Primer-BLAST (http://www.ncbi.nlm.nih.gov/tools/primer-blast/, accessed on 16 January 2021) and the sequences are presented in **Table 1**  Primer sequence for Quantitative real-time PCROCT4ForwardReverseSOX2LIFSNAILMMP2MMP7β-actin
Genes (6): LIF, MMP2, MMP7, POU5F1, SNAI1, SOX2
